Paper: PMC8730729 (part 2 of 3)
Source: Rummagene, which extracts columns of genes from supplementary tables. Genes are given as human symbols even where the study used another organism, and not in the table's order.

Column: elife-74538-supp1.xlsx-FHIP2B-C-Unnamed_0
Genes (1781): AAK1 AAR2 AARS2 AATF ABCB10 ABCB7 ABCD3 ABCE1 ABCF1 ABCF2 ABI2 ABL2 ACACA ACACB ACAD9 ACADM ACADVL ACAT1 ACBD3 ACIN1 ACLY ACOT7 ACSL3 ACTG1 ACTL6A ACTN4 ADAR ADD1 ADD3 ADNP ADRM1 AFDN AFF4 AFG3L2 AFTPH AGFG1 AGK AGO2 AGTPBP1 AHCTF1 AHNAK AHSA1 AIF1L AIFM1 AK3 AKAP1 AKAP11 AKAP12 AKAP13 AKAP9 AKTIP ALB ALDH18A1 ALDH5A1 ALDOA ALG3 ALMS1 ANAPC1 ANAPC5 ANK3 ANKHD1 ANKLE2 ANKRD17 ANKRD26 ANKRD27 ANKRD28 ANKRD52 ANKS1A ANLN ANXA2 AP1M1 AP1S2 AP2B1 AP2M1 AP3B1 AP3D1 AP3S1 APBB1 APC API5 APRT ARCN1 ARF4 ARF5 ARFGAP1 ARFGAP2 ARFGEF3 ARG1 ARGLU1 ARHGAP21 ARHGAP35 ARHGDIA ARHGEF12 ARHGEF16 ARHGEF5 ARID1A ARID1B ARID3B ARID4A ARK2N ARL1 ARL6IP4 ARPC4 ASCC3 ASH2L ASNS ASPSCR1 ATAD3A ATAD5 ATF7IP ATG2B ATP1A1 ATP2A2 ATP2C1 ATP5F1A ATP5F1B ATP5F1C ATP5MG ATP5PF ATP6V1A ATP6V1H ATP7B ATPAF1 ATRX ATXN2 ATXN2L ATXN7L1 BACC1 BACH1 BACH2 BAG2 BAP1 BAZ1A BAZ1B BAZ2A BBX BCAS2 BCAS3 BCCIP BCLAF1 BCOR BCORL1 BCR BICD2 BICRA BIRC6 BLM BLTP3A BLTP3B BMS1 BOD1L1 BPTF BRAF BRCA1 BRCA2 BRD2 BRD8 BRIP1 BRIX1 BSDC1 BUB1 BUB1B BUB3 BYSL BZW1 C11orf98 C1QBP C1orf35 C6orf47 C9orf78 CAAP1 CACYBP CAD CALD1 CALM1 CALM2 CALM3 CALML5 CAMK2D CAMSAP1 CAMSAP2 CAMSAP3 CANX CAP1 CAPRIN1 CAPZA2 CARMIL1 CAST CASZ1 CBX2 CBX3 CBX5 CC2D1A CCAR1 CCAR2 CCDC124 CCDC43 CCDC8 CCDC86 CCDC88A CCNB1 CCNT1 CCP110 CCT2 CCT3 CCT4 CCT5 CCT6A CCT7 CCT8 CD2AP CD2BP2 CDC23 CDC25C CDC27 CDC42BPA CDC5L CDC73 CDCA2 CDK1 CDK11A CDK12 CDK13 CDK5RAP2 CDK7 CDKN2AIP CDR2 CDR2L CDV3 CEBPZ CENPE CENPF CENPH CENPV CEP131 CEP152 CEP164 CEP170 CEP192 CEP350 CEP43 CEP55 CEP85 CEP97 CFAP20 CFDP1 CFL1 CGN CGNL1 CHAF1A CHAMP1 CHCHD3 CHD4 CHD6 CHD8 CHERP CHMP4B CHMP5 CHORDC1 CHTOP CIAPIN1 CIC CKAP4 CKAP5 CLASP2 CLCC1 CLINT1 CLMN CLPTM1 CLPX CLSPN CLTC CMAS CNN3 CNOT1 CNOT10 CNOT12 CNOT2 CNOT3 CNOT9 COBL COIL COPA COPB1 COPB2 COPE COPG1 COPS3 COQ8A CORO1B CORO1C COX5B COXFA4 CPD CPNE8 CPSF1 CPSF4 CPSF6 CPSF7 CREBBP CRKL CRYBG3 CSDE1 CSE1L CSNK1A1 CSNK2A1 CSNK2B CTBP2 CTCF CTDSPL2 CTPS1 CTR9 CTTN CUL4B CUX1 CWC15 CWC27 CWF19L1 CYB5R3 CZIB DAD1 DARS1 DARS2 DBN1 DBNL DBT DCAF5 DCD DCP1A DCP1B DCTN1 DCTN2 DDHD1 DDOST DDX1 DDX17 DDX18 DDX19A DDX20 DDX21 DDX24 DDX27 DDX39A DDX39B DDX3X DDX42 DDX46 DDX5 DDX50 DDX51 DDX52 DDX54 DDX55 DDX6 DECR1 DENND4C DGCR8 DHCR7 DHFR DHX15 DHX16 DHX29 DHX30 DHX37 DHX38 DHX9 DIAPH1 DICER1 DIDO1 DIMT1 DIP2B DIS3 DKC1 DLAT DLD DLGAP5 DLST DNAJA1 DNAJA2 DNAJA3 DNAJB1 DNAJB6 DNAJC11 DNAJC19 DNM1L DNM2 DNMT1 DNTTIP2 DPP3 DPY30 DPYSL2 DPYSL3 DRG1 DRG2 DSC1 DSG1 DSG2 DSP DST DUT DVL1 DVL2 DVL3 DYNC1H1 DYNC1LI1 DYNLL1 EBNA1BP2 ECH1 ECHS1 ECPAS EDC4 EDF1 EDIL3 EEA1 EEF1B2 EEF1D EEF1G EEF2 EFL1 EFTUD2 EHBP1 EHMT1 EHMT2 EIF2S1 EIF2S3 EIF3A EIF3B EIF3C EIF3CL EIF3D EIF3E EIF3G EIF3I EIF3M EIF4A1 EIF4A3 EIF4B EIF4E EIF4E2 EIF4G1 EIF4G2 EIF4G3 EIF5 EIF5A EIF5B ELAVL1 ELOA ELOB EMD EML4 EMSY ENAH ENO1 EP400 EPB41 EPB41L2 EPB41L3 EPB41L5 EPN1 EPPK1 EPRS1 EPS15 EPS15L1 ERAL1 ERBIN ERCC5 ERCC6L ERLIN2 ESF1 ESS2 ESYT1 ESYT2 ETF1 ETFA EXD2 EXOC4 EXOSC10 EXOSC2 EXOSC3 EXOSC4 EXOSC6 EXOSC8 EXOSC9 FABP5 FAM114A2 FAM120A FAM135A FAM193A FAM91A1 FANCI FARSA FASN FASTKD2 FASTKD5 FAU FBL FECH FERMT2 FHIP1A FHIP2A FHIP2B FHL1 FHOD1 FIP1L1 FKBP15 FKBP8 FLG2 FLII FLNA FLNB FLOT1 FLOT2 FLYWCH2 FMC1 FNBP4 FOXK2 FRYL FTSJ3 FUBP1 FUBP3 FUS FXR1 G3BP1 G3BP2 GAK GAPDH GAPVD1 GART GATAD2A GATAD2B GCFC2 GCN1 GDI2 GEMIN5 GFM1 GFM2 GIGYF2 GIT1 GK GLO1 GLS GLUD1 GLYR1 GMPS GNAS GNB1 GNL2 GNL3 GNPAT GNPDA1 GOLGA2 GOLGA3 GOLGA4 GOLGA5 GOLGB1 GPATCH1 GPATCH4 GPATCH8 GPHN GPKOW GPN1 GPRIN1 GRAMD1A GRAMD1C GRAMD2B GRPEL1 GRWD1 GSK3A GTF2B GTF2F1 GTF2I GTF3C1 GTF3C3 GTF3C5 GTPBP10 GTPBP4 GTSE1 GUF1 H1-0 H1-10 H1-2 H1-3 H1-4 H2AC18 H2AC20 H2AZ1 H2AZ2 H2BC11 H2BC12 H3-3A H4C1 HACD3 HADHA HADHB HAT1 HAUS6 HBS1L HCFC1 HDAC1 HDAC2 HDGFL2 HDLBP HECTD1 HELZ HEXIM1 HIBCH HIRA HIVEP1 HIVEP2 HLCS HM13 HMGA2 HMGB1 HMGCS1 HMGXB4 HMMR HNRNPA0 HNRNPA1 HNRNPA2B1 HNRNPA3 HNRNPC HNRNPD HNRNPDL HNRNPF HNRNPH1 HNRNPK HNRNPL HNRNPM HNRNPR HNRNPU HOOK1 HOOK2 HOOK3 HP1BP3 HRNR HSD17B10 HSD17B11 HSD17B12 HSD17B4 HSDL1 HSDL2 HSP90AA1 HSP90AB1 HSP90B1 HSPA1A HSPA1B HSPA5 HSPA8 HSPA9 HSPD1 HSPE1 HSPH1 HTT HUWE1 IARS1 IARS2 IBA57 IBTK ICE1 ICE2 IDH3B IFT22 IFT27 IFT46 IFT52 IFT56 IFT74 IFT81 IGF2BP1 IGF2BP2 IGF2BP3 IGF2R IK ILF2 ILF3 ILKAP IMMT INA INCENP ING3 INTS1 INTS12 IPO7 IPO8 IPO9 IRAK1 IRF2BP2 IRS4 IST1 ITPRID2 ITSN1 ITSN2 JAGN1 JCAD JPH1 JPT1 JPT2 JUP KANSL3 KCNQ5 KDM2A KDM2B KDM3B KGD4 KHSRP KIAA0319L KIAA1143 KIAA1671 KIDINS220 KIF11 KIF14 KIF15 KIF1B KIF20B KIF21A KIF23 KIF4A KIF5A KIF5B KIF5C KIFBP KIN KLC1 KLC2 KLC3 KLC4 KMT2A KMT2C KMT2D KNL1 KNOP1 KPNA2 KPNA4 KPNA6 KPNB1 KPRP KRI1 KRT1 KRT10 KRT13 KRT14 KRT16 KRT17 KRT18 KRT19 KRT2 KRT3 KRT31 KRT5 KRT6A KRT6B KRT6C KRT77 KRT78 KRT8 KRT82 KRT85 KRT86 KRT9 KTN1 L3MBTL2 L3MBTL3 LARP1 LARP4 LARS1 LAS1L LBR LCP1 LDHA LDHB LEMD3 LETM1 LETMD1 LIG3 LIMA1 LIMD1 LIN54 LLPH LMNA LMNB1 LMNB2 LOC102724023 LOC102724594 LPP LRBA LRIF1 LRPPRC LRRC40 LRRC59 LRWD1 LSG1 LSM12 LSM14A LSM14B LTN1 LTV1 LUC7L3 LUZP1 LYAR MACF1 MACO1 MACROH2A1 MACROH2A2 MAGED2 MAK16 MAML1 MAP1B MAP3K7 MAP4 MAP4K4 MAP7 MAP7D1 MAP7D3 MAPKAP1 MAPRE1 MAPRE2 MARCKS MAST4 MASTL MATR3 MAVS MBD1 MBD3 MCCC1 MCCC2 MCM2 MCM3 MCM3AP MCM4 MCM7 MCRIP2 MDC1 MDH2 MED1 MEF2D MEPCE METTL15 MGA MGME1 MIA3 MIEF1 MKI67 MLH1 MLLT6 MMAB MOB4 MORC2 MPDU1 MPDZ MPP1 MPRIP MRE11 MRM3 MRPL13 MRPL16 MRPL20 MRPL21 MRPL23 MRPL24 MRPL3 MRPL37 MRPL40 MRPL41 MRPL43 MRPL44 MRPL48 MRPS10 MRPS14 MRPS21 MRPS22 MRPS23 MRPS26 MRPS28 MRPS31 MRPS34 MRPS35 MRPS5 MRPS7 MRPS9 MRTFB MSH2 MSH6 MTA1 MTA2 MTAP MTDH MTFR1 MTHFD1 MTHFD1L MTIF2 MTNAP1 MTR MTREX MTUS1 MYBBP1A MYH10 MYH9 MYL6 MYO1B MYO1E MYO6 N4BP2 NAA10 NACA NAE1 NANS NAP1L1 NAPG NARS1 NASP NAT10 NBN NCAPD2 NCAPG NCAPH NCBP2AS2 NCBP3 NCOA2 NCOR1 NCOR2 NDUFA10 NDUFA12 NDUFA2 NDUFA5 NDUFA6 NDUFA7 NDUFA9 NDUFAF1 NDUFAF2 NDUFAF4 NDUFAF5 NDUFB10 NDUFB9 NDUFS1 NDUFS2 NDUFS3 NDUFS4 NDUFS6 NDUFS8 NDUFV1 NDUFV2 NEDD1 NEFL NEK9 NELFA NELFE NFATC2IP NFRKB NHP2 NIFK NINL NIPBL NKAP NKRF NKTR NME4 NOC2L NOC3L NOC4L NOL10 NOL6 NOL8 NOL9 NOLC1 NOM1 NONO NOP14 NOP2 NOP53 NOP56 NOP58 NPAT NPM1 NR3C1 NSA2 NSD1 NSD2 NSD3 NSFL1C NSRP1 NSUN2 NT5DC2 NUCLEOLIN NUDC NUDT21 NUDT5 NUFIP2 NUMA1 NUP107 NUP133 NUP153 NUP155 NUP205 NUP214 NUP50 NUP54 NUP58 NUP62 NUP88 NUP93 NUP98 NVL OAT OBI1 OCIAD1 OCRL OFD1 OGA OGDH OGT ORC2 ORC3 OSBPL11 OSBPL8 OSBPL9 OTUD4 PA2G4 PABPC1 PAF1 PAICS PAK2 PALLD PAPOLA PARD3 PARN PARP1 PATL1 PC PCBP1 PCBP2 PCCA PCCB PCF11 PCGF6 PCM1 PCNA PCNP PCNT PDAP1 PDCD11 PDCD5 PDCD6IP PDCL3 PDHA1 PDHB PDK1 PDK3 PDLIM1 PDLIM3 PDLIM5 PDPR PDS5A PDS5B PDXDC1 PEAK1 PEBP1 PER1 PES1 PEX14 PEX19 PEX5 PFAS PFDN2 PFDN5 PFDN6 PFKL PFKP PGAM1 PGD PGK1 PHACTR4 PHAF1 PHAX PHB1 PHB2 PHF12 PHF14 PHF2 PHF3 PHF8 PHGDH PHIP PHRF1 PI4K2A PIAS1 PIAS2 PICALM PIH1D1 PIK3C3 PIK3R4 PINX1 PKM PKN2 PLCH1 PLEC PLGRKT PLIN3 PLK1 PNN POGZ POLA1 POLD3 POLDIP2 POLDIP3 POLG POLR1C POLR1G POLR3C POLR3D POLRMT POM121 PPA2 PPAN PPFIA1 PPM1A PPM1G PPP1CA PPP1CC PPP1R10 PPP1R12A PPP1R12C PPP1R2 PPP1R9A PPP2R3A PPP4R2 PPP4R3A PPP6R1 PPP6R2 PPP6R3 PPTC7 PRCC PRDM2 PRDX1 PRDX2 PRDX6 PRKAR2A PRKCA PRKCI PRKD1 PRKDC PRMT1 PRMT5 PRMT7 PRP4K PRPF19 PRPF3 PRPF38A PRPF4 PRPF40A PRPF6 PRPF8 PRPS1 PRR11 PRR12 PRR14L PRRC2A PRRC2B PRRC2C PSIP1 PSMC1 PSMC2 PSMC3 PSMC4 PSMC5 PSMC6 PSMD2 PSMD3 PSMD4 PSMD6 PSME3 PSME3IP1 PSPC1 PTBP1 PTCD1 PTCD3 PTPMT1 PTPN1 PTPN11 PTPN13 PTPN14 PTPN2 PTPN23 PTRH2 PUF60 PUM1 PUS1 PUS7 PWP2 PYCR1 PYCR2 PYCR3 PYGB PYM1 RAB11FIP1 RAB14 RAB1B RAB21 RAB2A RAB3GAP1 RAB3GAP2 RAB5C RAB7A RAB8A RABEP1 RABGAP1 RABL6 RACGAP1 RACK1 RAE1 RAI1 RAI14 RALBP1 RALGAPA1 RAN RANBP1 RANBP2 RANBP3 RANBP9 RANGAP1 RAPGEF6 RAPH1 RARS1 RASAL2 RAVER1 RBBP4 RBBP5 RBBP6 RBBP7 RBL1 RBM10 RBM14 RBM15 RBM17 RBM25 RBM26 RBM27 RBM28 RBM34 RBM39 RBM4 RBMX RBSN RCC1 RCC2 RDX RELA RELCH REPS1 RESF1 REV3L REXO4 RFC1 RFC4 RFLNB RFX5 RGPD5 RHEB RICTOR RIF1 RIMBP3 RIMKLA RING1 RIOK1 RIPK2 RNF10 RNF169 RNF2 RNPS1 RP9 RPA1 RPA2 RPA3 RPAP3 RPF2 RPL10 RPL11 RPL12 RPL13 RPL13A RPL14 RPL15 RPL17 RPL18 RPL18A RPL19 RPL21 RPL22 RPL23 RPL23A RPL24 RPL26 RPL27 RPL27A RPL28 RPL29 RPL3 RPL30 RPL31 RPL32 RPL34 RPL35 RPL35A RPL36 RPL36A RPL37 RPL37A RPL4 RPL5 RPL6 RPL7 RPL7A RPL7L1 RPL8 RPL9 RPLP0 RPN1 RPN2 RPP25L RPP30 RPRD2 RPS10 RPS11 RPS12 RPS13 RPS14 RPS15A RPS16 RPS17 RPS18 RPS19 RPS2 RPS23 RPS24 RPS25 RPS26 RPS27 RPS27A RPS3 RPS3A RPS4X RPS5 RPS6 RPS7 RPS8 RPS9 RRBP1 RREB1 RRM2 RRP1 RRP12 RRP1B RRP7A RRS1 RSBN1L RSF1 RSL1D1 RTCB RTF1 RTN3 RTN4 RUVBL1 RUVBL2 SACK1H SAFB SAFB2 SALL2 SAMM50 SANBR SAP18 SAR1A SARS2 SART1 SART3 SBNO1 SBSN SCAF1 SCAF11 SCAF4 SCAMP1 SCAMP3 SCRIB SDE2 SDHA SEC16A SEC23A SEC23IP SEC63 SENP3 SENP6 SERBP1 SERPINH1 SET SETD1A SETD1B SETD2 SETX SF1 SF3A1 SF3A3 SF3B1 SF3B2 SF3B3 SF3B5 SF3B6 SFPQ SFXN1 SFXN4 SH3GL1 SHCBP1 SHMT2 SHROOM3 SHTN1 SIN3A SIPA1L2 SIPA1L3 SIX5 SKA1 SKA2 SKA3 SKIC2 SLC16A1 SLC1A5 SLC25A1 SLC25A10 SLC25A11 SLC25A13 SLC25A3 SLC25A5 SLC25A6 SLC2A1 SLC38A1 SLC4A1AP SLC4A7 SLK SLU7 SLX4 SMARCA4 SMARCA5 SMARCB1 SMARCC1 SMARCC2 SMARCE1 SMC2 SMC3 SMC4 SMCHD1 SMG7 SMG9 SMN1 SMR3B SNAPIN SNCA SND1 SNRNP200 SNRPA1 SNRPB SNRPB2 SNRPC SNRPD1 SNRPD2 SNRPD3 SNRPN SNW1 SNX9 SON SORBS1 SPAG5 SPAG7 SPAG9 SPART SPDL1 SPEN SPRR2E SPTAN1 SPTBN1 SQSTM1 SRCAP SREK1IP1 SRP68 SRPRA SRPRB SRRM1 SRRM2 SRRT SRSF10 SRSF11 SSB SSBP1 SSR4 SSRP1 ST13 STAG2 STAT1 STAT3 STAU1 STAU2 STEEP1 STIM1 STIP1 STK4 STMN1 STRAP STRN STRN3 STRN4 STX5 SUB1 SUCLA2 SUGP1 SUGP2 SUGT1 SUMO1 SUMO2 SUPT16H SUPT20H SUPT3H SUPT5H SUPT7L SUPV3L1 SURF4 SURF6 SVIL SYAP1 SYMPK SYNCRIP SYNE2 SYNRG TAB1 TAB2 TAB3 TACC1 TACC3 TACO1 TADA1 TAF10 TAF12 TAF3 TAF4 TAF5L TAF6 TAF6L TAF9 TAF9B TAGLN2 TANC1 TARBP2 TARDBP TARS1 TARS2 TASOR TASOR2 TBC1D10B TBC1D15 TBC1D23 TBC1D5 TBCB TBK1 TBL3 TCERG1 TCF20 TCOF1 TCP1 TDRKH TECR TES TEX10 TEX2 TFCP2 TFDP1 TFIP11 TGM3 THOC2 THRAP3 TIMM23 TIMM44 TIMM50 TJP1 TJP2 TKT TLN1 TMEM131 TMEM165 TMEM263 TMEM33 TMF1 TMOD3 TMPO TMT1A TMX1 TNRC6A TNRC6B TNRC6C TOMM22 TOMM40 TOP1 TOP2A TOP2B TOPBP1 TOX4 TP53 TP53BP1 TP53BP2 TPD52 TPD52L2 TPR TPX2 TRAK1 TRAP1 TRAPPC5 TRIM25 TRIM28 TRIM33 TRIP11 TRIP12 TRIP4 TRIR TRMT10C TRMT1L TRMT2B TRPS1 TSFM TSLIG3A TSR1 TTC1 TTC17 TTC28 TTF2 TTK TUBA1B TUBA1C TUBB TUBB2A TUBB4B TUBB6 TUBG2 TUFM TWF1 TWF2 TXLNA TXLNG TYMS U2AF1 U2AF2 U2SURP UBA1 UBA2 UBAP2 UBAP2L UBE2M UBE2O UBFD1 UBN2 UBTF UBXN4 UQCRC2 URB1 USP10 USP11 USP16 USP30 USP36 USP47 USP7 UTP14A UTP18 UTP20 UTP23 VAMP3 VAPA VAPB VARS1 VARS2 VBP1 VCP VCPIP1 VDAC1 VDAC2 VDAC3 VIM VIRMA VPS13A VPS13C VPS26A VPS45 VPS51 VWA8 WAPL WARS1 WARS2 WASHC2A WASHC5 WBP11 WDCP WDHD1 WDR11 WDR3 WDR33 WDR41 WDR44 WDR45 WDR46 WDR5 WDR62 WDR70 WDR75 WDR82 WDR83 WIPI2 WIZ WNK1 WNK3 WRNIP1 XAB2 XPO6 XRCC4 XRCC5 XRCC6 XRN1 XRN2 YARS1 YBX1 YBX3 YEATS2 YKT6 YLPM1 YME1L1 YTHDC2 YTHDF1 YTHDF2 YTHDF3 YWHAE YWHAQ ZBTB11 ZBTB2 ZBTB21 ZBTB33 ZBTB9 ZC3H11A ZC3H14 ZC3H15 ZC3H18 ZC3H4 ZC3HAV1 ZCCHC17 ZCCHC8 ZDBF2 ZEB1 ZFC3H1 ZFHX4 ZFP1 ZFP82 ZFR ZFYVE16 ZGRF1 ZHX2 ZHX3 ZMYM1 ZMYM2 ZMYM3 ZMYM4 ZMYND8 ZNF106 ZNF148 ZNF250 ZNF280C ZNF281 ZNF292 ZNF318 ZNF335 ZNF384 ZNF451 ZNF512B ZNF516 ZNF518B ZNF536 ZNF598 ZNF638 ZNF644 ZNF687 ZNF830 ZYX

Column: elife-74538-supp1.xlsx-Hook2-C-Unnamed_0
Genes (1667): AAK1 AAR2 AATF ABCD3 ABCE1 ABCF1 ABCF2 ABI2 ABL2 ACACA ACACB ACAT1 ACBD3 ACIN1 ACLY ACOT7 ACTG1 ACTL6A ACTN4 ADAR ADD1 ADD3 ADNP ADRM1 AFDN AFF4 AFTPH AGFG1 AGK AGO2 AGTPBP1 AHCTF1 AHNAK AHSA1 AIF1L AKAP1 AKAP11 AKAP12 AKAP13 AKAP9 AKTIP ALB ALDH18A1 ALDOA ALG3 ALMS1 ANAPC1 ANAPC5 ANK3 ANKHD1 ANKLE2 ANKRD17 ANKRD26 ANKRD28 ANKRD52 ANKS1A ANLN ANXA2 AP1M1 AP1S2 AP2B1 AP2M1 AP3B1 AP3D1 AP3S1 APBB1 APC API5 ARCN1 ARF1 ARF3 ARF4 ARF5 ARFGAP1 ARFGAP2 ARFGEF3 ARG1 ARGLU1 ARHGAP21 ARHGAP29 ARHGAP35 ARHGDIA ARHGEF12 ARHGEF16 ARHGEF5 ARID1A ARID1B ARID3B ARID4A ARK2N ARL1 ARL6IP4 ASCC3 ASH2L ASNS ASPSCR1 ATAD3A ATAD5 ATF7IP ATG2B ATP1A1 ATP2A2 ATP2C1 ATP5F1A ATP5F1B ATP5F1C ATP5MG ATP6V1A ATP6V1H ATRX ATXN2 ATXN2L ATXN7L1 BACC1 BACH1 BACH2 BAG2 BAP1 BAZ1A BAZ1B BAZ2A BBX BCAS2 BCAS3 BCCIP BCLAF1 BCOR BCORL1 BCR BICD1 BICD2 BICRA BIRC6 BLM BLTP3A BLTP3B BMS1 BOD1L1 BPTF BRAF BRCA1 BRCA2 BRD2 BRD8 BRIP1 BRIX1 BUB1 BUB1B BUB3 BYSL BZW1 C11orf98 C1orf35 C2CD3 C6orf47 C9orf78 CAAP1 CAD CALD1 CALM1 CALM2 CALM3 CAMK2D CAMSAP1 CAMSAP2 CAMSAP3 CANX CAP1 CAPRIN1 CAPZA2 CARMIL1 CAST CASZ1 CBX2 CBX3 CBX5 CC2D1A CCAR1 CCAR2 CCDC124 CCDC138 CCDC14 CCDC18 CCDC43 CCDC8 CCDC86 CCDC88A CCDC88C CCNB1 CCNT1 CCP110 CCSER2 CCT2 CCT3 CCT4 CCT5 CCT6A CCT7 CCT8 CD2AP CD2BP2 CDC23 CDC25C CDC27 CDC42BPA CDC5L CDC73 CDCA2 CDK1 CDK11A CDK12 CDK13 CDK5RAP2 CDK7 CDKN2AIP CDR2 CDR2L CDV3 CEBPZ CENPE CENPF CENPH CENPV CEP131 CEP135 CEP152 CEP162 CEP164 CEP170 CEP192 CEP290 CEP295 CEP350 CEP43 CEP55 CEP85 CEP89 CEP97 CFAP20 CFDP1 CFL1 CGN CGNL1 CHAF1A CHAMP1 CHD4 CHD6 CHD8 CHERP CHMP4B CHMP5 CHORDC1 CHTOP CIAPIN1 CIC CKAP4 CKAP5 CLASP2 CLCC1 CLINT1 CLMN CLSPN CLTC CMAS CNN3 CNOT1 CNOT10 CNOT12 CNOT2 CNOT3 CNOT9 CNTROB COBL COIL COPA COPB1 COPB2 COPE COPG1 COPS3 CORO1B CORO1C COXFA4 CPAP CPD CPNE8 CPSF1 CPSF4 CPSF6 CPSF7 CREBBP CRKL CRYBG3 CSDE1 CSE1L CSNK1A1 CSNK1E CSNK2A1 CSNK2B CSPP1 CTBP2 CTCF CTDSPL2 CTNNB1 CTPS1 CTR9 CTTN CUL4B CUX1 CWC15 CWC27 CWF19L1 CYB5R3 CYLD CZIB DAD1 DARS1 DBN1 DBNL DCAF5 DCD DCP1A DCP1B DCTN1 DCTN2 DDHD1 DDOST DDX1 DDX17 DDX18 DDX19A DDX20 DDX21 DDX24 DDX27 DDX39A DDX39B DDX3X DDX41 DDX42 DDX46 DDX5 DDX50 DDX51 DDX52 DDX54 DDX55 DDX6 DENND4C DGCR8 DHCR7 DHFR DHX15 DHX16 DHX29 DHX37 DHX38 DHX9 DIAPH1 DICER1 DIDO1 DIMT1 DIP2B DIS3 DKC1 DLD DLGAP5 DNAJA1 DNAJA2 DNAJB1 DNAJB6 DNAJC11 DNAJC19 DNAJC21 DNM1L DNM2 DNMT1 DNTTIP2 DPP3 DPY30 DPYSL2 DPYSL3 DRG1 DRG2 DSC1 DSG1 DSG2 DSP DST DVL1 DVL2 DVL3 DYNC1H1 DYNC1LI1 DYNC1LI2 DYNLL1 DZIP1 EBNA1BP2 ECD ECHS1 ECPAS EDC3 EDC4 EDF1 EDIL3 EEF1B2 EEF1D EEF1G EEF2 EFL1 EFTUD2 EHBP1 EHMT1 EHMT2 EIF2S1 EIF2S3 EIF3A EIF3B EIF3C EIF3CL EIF3D EIF3G EIF3I EIF3M EIF4A1 EIF4A3 EIF4B EIF4E EIF4E2 EIF4G1 EIF4G2 EIF4G3 EIF5 EIF5A EIF5B ELAVL1 ELOA ELOB EMD EML4 EMSY ENAH ENO1 ENTR1 EP400 EPB41 EPB41L2 EPB41L3 EPB41L5 EPN1 EPPK1 EPRS1 EPS15 EPS15L1 ERBIN ERCC5 ERCC6L ERLIN2 ESF1 ESS2 ESYT1 ESYT2 EXOC4 EXOSC10 EXOSC2 EXOSC3 EXOSC4 EXOSC6 EXOSC8 EXOSC9 EXPH5 FAM114A2 FAM120A FAM135A FAM193A FAM91A1 FANCI FARSA FASN FAU FBL FERMT2 FHIP1A FHIP2A FHIP2B FHL1 FHOD1 FIP1L1 FKBP15 FLG2 FLII FLNA FLNB FLOT1 FLOT2 FLYWCH2 FNBP4 FOXK2 FRYL FTSJ3 FUBP1 FUBP3 FUS FXR1 G3BP1 G3BP2 GAK GAPDH GAPVD1 GART GATAD2A GATAD2B GCFC2 GCN1 GDI2 GEMIN5 GFM1 GIGYF2 GIT1 GLO1 GLYR1 GMPS GNAS GNB1 GNL2 GNL3 GNPDA1 GOLGA2 GOLGA3 GOLGA5 GOLGB1 GPATCH1 GPATCH4 GPATCH8 GPHN GPKOW GPN1 GPRIN1 GRWD1 GSK3A GTF2B GTF2F1 GTF2I GTF3C1 GTF3C3 GTF3C5 GTPBP4 GTSE1 H1-0 H1-10 H1-2 H1-3 H1-4 H2AC18 H2AC20 H2AZ1 H2AZ2 H2BC11 H2BC12 H3-3A H4C1 HACD3 HAT1 HAUS6 HBB HBS1L HCFC1 HDAC1 HDAC2 HDGFL2 HDLBP HECTD1 HELZ HEXIM1 HIRA HIVEP1 HIVEP2 HLCS HM13 HMGA1 HMGB1 HMGCS1 HMGXB4 HMMR HNRNPA0 HNRNPA1 HNRNPA2B1 HNRNPA3 HNRNPC HNRNPD HNRNPDL HNRNPF HNRNPH1 HNRNPK HNRNPL HNRNPM HNRNPR HNRNPU HOOK1 HOOK2 HOOK3 HP1BP3 HRNR HSD17B10 HSD17B4 HSDL1 HSP90AA1 HSP90AB1 HSP90B1 HSPA1A HSPA1B HSPA5 HSPA8 HSPA9 HSPD1 HSPH1 HTT HUWE1 IARS1 IBTK ICE1 ICE2 IFT22 IFT27 IFT46 IFT52 IFT56 IFT74 IFT81 IGF2BP1 IGF2BP2 IGF2BP3 IGF2R IK ILF2 ILF3 ILKAP IMMT INA INCENP ING3 INTS1 INTS12 INTU IPO7 IPO8 IPO9 IRAK1 IRF2BP2 IRS4 IST1 ITPRID2 ITSN1 ITSN2 JCAD JPH1 JPT1 JPT2 JUP KANSL3 KCNQ5 KDM2A KDM2B KDM3B KHSRP KIAA0232 KIAA0319L KIAA0753 KIAA1143 KIAA1217 KIAA1671 KIDINS220 KIF11 KIF14 KIF15 KIF1B KIF20B KIF21A KIF23 KIF4A KIF5B KIF5C KIF7 KIFBP KIN KLC1 KLC2 KLC4 KMT2A KMT2C KMT2D KNL1 KNOP1 KPNA2 KPNA4 KPNA6 KPNB1 KPRP KRI1 KRT1 KRT10 KRT13 KRT14 KRT16 KRT17 KRT18 KRT19 KRT2 KRT3 KRT31 KRT5 KRT6A KRT6C KRT77 KRT78 KRT8 KRT86 KRT9 KTN1 L3MBTL2 L3MBTL3 LARP1 LARP4 LARS1 LAS1L LBR LCP1 LDHA LDHB LEMD3 LETMD1 LIG3 LIMA1 LIMD1 LIN54 LLPH LMNA LMNB1 LMNB2 LOC102724023 LOC102724594 LPP LRBA LRIF1 LRRC40 LRRC59 LRWD1 LSG1 LSM12 LSM14A LSM14B LTN1 LTV1 LUC7L3 LUZP1 LYAR MACF1 MACO1 MACROH2A1 MACROH2A2 MAGED1 MAGED2 MAK16 MAML1 MAP1B MAP3K21 MAP3K7 MAP4 MAP4K4 MAP7 MAP7D3 MAPKAP1 MAPRE1 MARCKS MAST4 MASTL MATR3 MAVS MBD1 MBD3 MCCC1 MCCC2 MCM2 MCM3 MCM3AP MCM4 MCM7 MCRIP2 MDC1 MED1 MEF2D MEPCE MGA MIA3 MIB1 MKI67 MLH1 MLLT6 MOB4 MOCS1 MORC2 MPDU1 MPDZ MPHOSPH9 MPP1 MPRIP MRE11 MRPL16 MRPL20 MRPL21 MRPL24 MRPL41 MRPL43 MRPL44 MRPS21 MRPS34 MRPS5 MRTFB MSH2 MSH6 MTA1 MTA2 MTAP MTCL1 MTCL2 MTDH MTHFD1 MTMR4 MTR MTREX MTUS1 MYBBP1A MYH10 MYH9 MYL6 MYO1B MYO1E MYO6 N4BP2 NAA10 NACA NAE1 NANS NAP1L1 NAP1L4 NAPG NARS1 NASP NAT10 NAV1 NBN NCAPD2 NCAPG NCAPH NCBP2AS2 NCBP3 NCKAP5L NCOA2 NCOR1 NCOR2 NDUFA9 NEDD1 NEFL NEK9 NELFA NELFE NFATC2IP NFATC3 NFRKB NHP2 NIFK NIN NINL NIPBL NKAP NKRF NKTR NOC2L NOC3L NOC4L NOL10 NOL6 NOL8 NOL9 NOLC1 NOM1 NONO NOP14 NOP2 NOP53 NOP56 NOP58 NPAT NPM1 NR3C1 NSA2 NSD1 NSD2 NSD3 NSFL1C NSRP1 NSUN2 NUCLEOLIN NUDC NUDT21 NUDT5 NUFIP2 NUMA1 NUP107 NUP133 NUP153 NUP155 NUP205 NUP214 NUP50 NUP54 NUP58 NUP62 NUP88 NUP93 NUP98 NVL OAT OBI1 OCRL OFD1 OGA OGT ORC2 ORC3 ORMDL3 OSBPL11 OSBPL8 OSBPL9 OTUD4 PABPC1 PAF1 PAICS PAK2 PALLD PAPOLA PARD3 PARN PARP1 PATJ PATL1 PC PCBP1 PCBP2 PCCA PCCB PCF11 PCGF6 PCM1 PCNA PCNP PCNT PDAP1 PDCD11 PDCD5 PDCD6IP PDCL3 PDE4DIP PDLIM1 PDLIM3 PDLIM5 PDS5A PDS5B PDXDC1 PDZRN3 PEAK1 PEBP1 PER1 PES1 PEX14 PEX19 PEX5 PFAS PFDN2 PFDN5 PFDN6 PFKL PFKP PGAM1 PGD PGK1 PHACTR4 PHAF1 PHAX PHB1 PHB2 PHF12 PHF14 PHF2 PHF3 PHF8 PHGDH PHIP PHRF1 PI4K2A PIAS1 PIAS2 PIBF1 PICALM PIH1D1 PIK3C3 PIK3R4 PINX1 PJA1 PJA2 PKM PKN2 PLCH1 PLEC PLEKHA5 PLEKHG1 PLGRKT PLIN3 PLK1 PNN POGZ POLA1 POLD3 POLDIP3 POLR1C POLR1G POLR3C POLR3D POM121 PPAN PPFIA1 PPM1A PPM1G PPP1CA PPP1CC PPP1R10 PPP1R12A PPP1R12C PPP1R13B PPP1R2 PPP1R9A PPP2R3A PPP4R2 PPP4R3A PPP6R1 PPP6R2 PPP6R3 PRCC PRDM2 PRDX1 PRDX2 PRDX4 PRDX6 PRKAR2A PRKCA PRKCI PRKD1 PRKDC PRMT1 PRMT5 PRMT7 PRP4K PRPF19 PRPF3 PRPF38A PRPF4 PRPF40A PRPF6 PRPF8 PRR11 PRR12 PRR14L PRRC2A PRRC2B PRRC2C PSIP1 PSMC1 PSMC2 PSMC3 PSMC4 PSMC5 PSMC6 PSMD2 PSMD3 PSMD4 PSMD6 PSME3 PSME3IP1 PSPC1 PTBP1 PTPN1 PTPN11 PTPN13 PTPN14 PTPN2 PTPN23 PTRH2 PUF60 PUM1 PUS7 PWP2 PYCR2 PYCR3 PYGB PYM1 RAB11FIP1 RAB14 RAB1B RAB21 RAB2A RAB3GAP1 RAB3GAP2 RAB5C RAB7A RAB8A RABEP1 RABGAP1 RABL6 RACGAP1 RACK1 RAE1 RAI1 RAI14 RALBP1 RALGAPA1 RAN RANBP1 RANBP2 RANBP3 RANBP9 RANGAP1 RAPGEF6 RAPH1 RARS1 RASAL2 RAVER1 RBBP4 RBBP5 RBBP6 RBBP7 RBL1 RBM10 RBM15 RBM17 RBM25 RBM26 RBM27 RBM28 RBM34 RBM39 RBM4 RBMX RBSN RCC1 RCC2 RDX RELA RELCH REPS1 RESF1 REV3L REXO4 RFC1 RFC4 RFLNB RFX5 RGPD5 RHEB RICTOR RIF1 RIMKLA RING1 RIOK1 RIPK2 RNF10 RNF169 RNF2 RNPS1 RP9 RPA1 RPA2 RPA3 RPAP3 RPF2 RPL10 RPL11 RPL12 RPL13 RPL13A RPL14 RPL15 RPL17 RPL18 RPL18A RPL19 RPL21 RPL22 RPL23 RPL23A RPL24 RPL26 RPL27 RPL27A RPL28 RPL29 RPL3 RPL30 RPL31 RPL32 RPL34 RPL35 RPL35A RPL36 RPL36A RPL37 RPL37A RPL4 RPL5 RPL6 RPL7 RPL7A RPL7L1 RPL8 RPL9 RPLP0 RPN1 RPN2 RPP25L RPP30 RPRD2 RPS10 RPS11 RPS13 RPS14 RPS15A RPS16 RPS17 RPS18 RPS2 RPS23 RPS24 RPS25 RPS26 RPS27 RPS27A RPS3 RPS3A RPS4X RPS5 RPS6 RPS6KB1 RPS7 RPS8 RPS9 RRBP1 RREB1 RRM2 RRP1 RRP12 RRP1B RRP7A RRS1 RSBN1L RSF1 RSL1D1 RTCB RTF1 RTN3 RTN4 RUVBL1 RUVBL2 SACK1H SAFB SAFB2 SALL2 SANBR SAP18 SAR1A SART1 SART3 SBNO1 SBSN SCAF1 SCAF11 SCAF4 SCAMP1 SCRIB SDE2 SEC11A SEC16A SEC23A SEC23IP SEC63 SELENOH SENP3 SENP6 SERBP1 SERPINH1 SET SETD1A SETD1B SETD2 SETX SF1 SF3A1 SF3A3 SF3B1 SF3B2 SF3B3 SF3B5 SF3B6 SFPQ SFXN1 SH3GL1 SHCBP1 SHROOM3 SHTN1 SIN3A SIPA1L1 SIPA1L2 SIPA1L3 SIX5 SKA1 SKA2 SKA3 SKIC2 SLC16A1 SLC1A5 SLC25A1 SLC25A10 SLC25A11 SLC25A13 SLC25A3 SLC25A5 SLC25A6 SLC2A1 SLC4A1AP SLC4A7 SLC7A5 SLK SLU7 SLX4 SMARCA4 SMARCA5 SMARCB1 SMARCC1 SMARCC2 SMARCE1 SMC2 SMC3 SMC4 SMCHD1 SMG7 SMG9 SMN1 SMR3B SNAPIN SNCA SND1 SNRNP200 SNRPA1 SNRPB SNRPB2 SNRPC SNRPD1 SNRPD2 SNRPD3 SNRPN SNW1 SNX9 SON SORBS1 SPAG5 SPAG7 SPAG9 SPART SPDL1 SPEN SPICE1 SPTAN1 SPTBN1 SQSTM1 SRCAP SREK1IP1 SRP68 SRPRA SRPRB SRRM1 SRRM2 SRRT SRSF10 SRSF11 SSB SSR4 SSRP1 SSX2IP STAG2 STAT1 STAT3 STAU1 STAU2 STEEP1 STIM1 STIP1 STK4 STMN1 STRAP STRN STRN3 STRN4 STX5 SUB1 SUGP1 SUGP2 SUGT1 SUMO1 SUMO2 SUPT16H SUPT20H SUPT3H SUPT5H SUPT7L SURF4 SURF6 SVIL SYAP1 SYMPK SYNCRIP SYNE2 SYNRG TAB1 TAB2 TAB3 TACC1 TACC3 TADA1 TAF10 TAF12 TAF3 TAF4 TAF5L TAF6 TAF6L TAF9 TAF9B TAGLN2 TANC1 TARBP2 TARDBP TARS1 TASOR TASOR2 TBC1D10B TBC1D15 TBC1D5 TBCB TBK1 TBL3 TCERG1 TCF20 TCOF1 TCP1 TECR TES TEX10 TEX2 TFCP2 TFDP1 TFIP11 THOC2 THRAP3 TIMM23 TIMM50 TJP1 TJP2 TKT TLN1 TMEM165 TMEM263 TMEM33 TMF1 TMOD3 TMPO TMX1 TNRC6A TNRC6B TNRC6C TOMM22 TOMM40 TOP1 TOP2A TOP2B TOPBP1 TOX4 TP53 TP53BP1 TP53BP2 TPD52 TPD52L2 TPR TPX2 TRAP1 TRAPPC5 TRIM25 TRIM28 TRIM33 TRIP11 TRIP12 TRIP4 TRIR TRMT1L TRPS1 TSLIG3A TSR1 TTC1 TTC28 TTF2 TTK TTLL5 TUBA1B TUBA1C TUBB TUBB2A TUBB4B TUBB6 TUFM TWF1 TWF2 TXLNA TXLNG TYMS U2AF1 U2AF2 U2SURP UBA1 UBA2 UBAP2 UBAP2L UBE2M UBE2N UBE2O UBFD1 UBN2 UBTF UQCRC2 URB1 USP10 USP11 USP16 USP36 USP47 USP54 USP7 USP9X UTP14A UTP18 UTP20 UTP23 VAMP3 VAPA VAPB VARS1 VBP1 VCP VCPIP1 VDAC1 VDAC2 VDAC3 VIM VIRMA VPS13A VPS13C VPS26A VPS45 VPS51 WAPL WARS1 WASHC2A WASHC2C WASHC5 WBP11 WDCP WDHD1 WDR3 WDR33 WDR41 WDR44 WDR45 WDR46 WDR5 WDR62 WDR70 WDR75 WDR82 WDR83 WIPI2 WIZ WNK1 WNK3 WRNIP1 XAB2 XPO6 XRCC4 XRCC5 XRCC6 XRN1 XRN2 YARS1 YBX1 YBX3 YEATS2 YLPM1 YTHDC2 YTHDF1 YTHDF2 YTHDF3 YWHAE YWHAQ ZBTB11 ZBTB2 ZBTB21 ZBTB33 ZBTB9 ZC3H11A ZC3H14 ZC3H15 ZC3H18 ZC3H4 ZC3HAV1 ZCCHC17 ZCCHC8 ZDBF2 ZEB1 ZFC3H1 ZFHX4 ZFP1 ZFP82 ZFR ZFYVE16 ZGRF1 ZHX2 ZHX3 ZMYM1 ZMYM2 ZMYM3 ZMYM4 ZMYND8 ZNF106 ZNF148 ZNF250 ZNF280C ZNF281 ZNF292 ZNF318 ZNF335 ZNF384 ZNF451 ZNF512B ZNF516 ZNF518B ZNF536 ZNF598 ZNF638 ZNF644 ZNF687 ZNF830 ZYX
